Gene lists read by software from the paper's tables and supplementary files (Rummagene). Names were converted to human gene symbols, whatever the organism studied; row order is not kept.

Genes (7): PPP2R1A, BRAF, FOXL2, CTNNB1, KRAS, ERBB2, PIK3CA
Column: v1.xml-Table_1-Gene; v1.xml-Table_4-Unnamed_0

Paper: PMC4612641
